Paper: PMC5543131
Source: Rummagene, which extracts columns of genes from supplementary tables. Genes are given as human symbols even where the study used another organism, and not in the table's order.

Column: 41467_2017_289_MOESM7_ESM.xlsx-mutation_data-Unnamed_1
Caption: sequencing data, involving key pathways and significantly mutated genes previously implicated in these cancers **5**  Supplementary Data 5
Genes (163): FGFR2 KMT2C BCL6B TXNIP ACTL6B ARID2 KDM1B SETD2 KAT2A PNPLA4 ATM MAP3K1 CCNE1 ARID1A ZMYM3 SMARCA4 KRTAP10-10 KAT2B FH MTOR KEAP1 EP300 BRD9 RB1 IDH1 AKT1 KDM4B BCL6 KIT RHPN2 DPF3 BRWD1 ELF3 NRAS HSF2 MICAL2 SRCAP SMARCD3 GATA2 CREBBP AKT2 CDKN1B DEK NBPF10 FAM47C BCL11A VCF2 RAD51C ERBB4 SP8 MUC6 BCL11B ABRAXAS1 MYC ZFP36L1 NF2 KDM6A PABPC3 PHF10 SMARCD1 WWC1 KDM5C KDM4A ERBB2 KRAS TGFBR1 SOX4 SMARCC1 ERCC2 NSD1 HGF ACTL6A CCND3 KMT2D STK11 FOXO1 SMARCB1 BAP1 CUX1 IRS4 BRAF ERBB3 KDM5A BRCA2 SMARCE1 BRD7 EZH1 SIRT1 EGFR ELOC RBM10 FGFR1 ERC1 FOXA1 SAV1 VHL MLLT3 FANCC CCND1 DPF1 RXRA KMT2E EHMT2 DPF2 MET DDX11 EHMT1 SMARCD2 SLC1A3 ZFHX3 FGFR3 NKX3-1 TPTE2 RHOA RHEB ARID1B CHD1 KLF5 HRAS FGFR4 SPOPL FBXW7 KMT2B SMARCA2 CTNNB1 KMT2A MUC2 SPOP ANKRD11 RHOB OPLAH CUL3 STAG2 KDM1A TMPRSS2 TSC2 NFE2L2 MED12 CDKN1A TP53 BRCA1 AKT3 PBRM1 KDM5B KDM6B EZH2 CSGALNACT2 TYRO3 BTG2 PIK3CA CDK12 TSC1 ACTB SMYD4 FANCD2 ERG CDC27 SMARCC2 MDM2 PAIP1 CDKN2A PTPRD PTEN

Column: 41467_2017_289_MOESM6_ESM.xlsx-Expression-meth_correlates-Unnamed_1; 41467_2017_289_MOESM5_ESM.xlsx-Table_S3_-_methylation_data-Supplementary_Data_3_DNA_methylation_features_that_help_to_distinguish_between_the_pan-urologic_cancer_genomic_subtypes
Caption: platforms identified nine major groups of urologic cancers being represented in TCGA (n = 195**4**)  Supplementary Data 4
Genes (1504): TMCO5A PLEKHB1 SLC16A3 HSPB3 TRIM15 FSHR SFT2D3 COL17A1 ZNF746 MS4A3 PAX4 PKP1 SGCB FRK HABP2 TRIM31 CLEC2B EXOSC2 IRAK3 KRTAP11-1 GUCA1A UPK1B CCL23 SNRPN C1orf116 ZNF107 SELENBP1 ZNF438 FERD3L RFLNA SOST GPR39 MTNR1B CD226 BPIFB2 LMO3 CSMD1 KRTAP19-1 COQ3 CARD10 RNASE3 EPO KCNE4 CX3CR1 DHX37 LCT IL25 AFF3 DTNBP1 GPX5 NTSR1 IL18RAP H3C6 KRT77 KLK3 CCDC60 RFPL3 C4orf50 DNAJB13 ENPP2 COX6A2 ANTKMT MRGPRX2 KCNIP3 GZMA CYP7A1 SERPINA6 GBP4 PROP1 RASGRP3 SLFN12 PCDHB2 PRSS16 SIX6 PRICKLE2 LYPD5 PATE1 RHOH SLC12A5 NCAN C1QTNF7 PDCD1LG2 CDH13 HPCAL1 RCN3 MYOD1 DAB1 SLC39A2 SERPINA5 NECTIN4 LUM CNTN4 MS4A6A SLC5A12 BTN3A2 TRPC4 RAB5IF TJP2 PRRT1 SPRR1A VDAC3 AKAP10 ZNF80 GPNMB IL1B KCNN4 GDPD4 MMP20 GJA10 KRT6C USH2A UCK1 SERPINA12 UBE4B FCRLB SRXN1 NTNG2 SLC24A2 SPATA19 LGALS8 FSD1 PLTP RDH8 NRM CATSPERT KIR3DL2 LTV1 EEF1A2 FOXL1 OR51B4 HSPA2 ADGRE2 SLC7A11 KRTDAP MYH4 CXADR DLEC1 AIM2 IL21 RXFP4 S100A16 CLCA1 PLSCR4 CELF5 FPR1 MMP17 LMNTD1 SLC1A6 WBP2NL KRT1 LCE1A B3GALT5 MRI1 RGS5 EDNRB AKR7L CHST4 GLRX ANXA13 CLEC14A SLC52A3 LONP2 PPP4R4 S100B CXCL12 SUMF1 SHROOM3 AKR1C4 CELSR1 TDRD9 GAS7 PCDHB14 CLEC3B CAP2 DMRT3 CRISP2 TMEM177 KRT7 CPA5 FGF23 LCE3D PRSS41 STAT5A MYH7 THEMIS2 RBM24 XDH FAM124B CFH SEMG1 KRT20 LARP1 RIT2 ZNF512 FMO1 RHOJ KCTD12 CORIN CGAS THBS2 APOL6 CCT8L2 PRPH HEATR4 UTF1 ELF1 KLK5 FGFBP2 CRYGC DLC1 TPO GDF2 CLDN9 JPH4 CER1 CXCL5 EYA4 WNT16 PPIE ZNF132 ZSCAN1 AP2S1 ISL1 CPD RPF2 OR5V1 OR1A2 TRPV6 FOXG1 SRRT TNFRSF19 KCNS2 DISP1 CRHR1 CCDC178 CCKAR CRACR2A KRTAP21-2 TP73 NANOS1 HBQ1 MYADM HBZ EPHX1 FGF17 CYP2E1 HMGCS2 CDH17 GET3 NDUFS5 MYL11 ACTN2 CHRM5 PDGFRB CLEC12A DPP4 IL19 KLHL21 FMO2 TCL1B PID1 GALNTL5 BDKRB1 OTOS NLRP10 AGR2 AOAH TRPM2 C7orf33 PNMA8A KRTAP20-1 FLT4 TMEM71 LPO ZFP42 ABCA6 DUSP22 S100A9 BPI KCNA1 SYNE3 MBNL2 FETUB MASP2 MCEMP1 TNXB PRKDC GIMAP4 ICA1L GCM1 TLX3 DEFB129 CAVIN3 DLG2 CHN2 APH1B PAPPA2 SUMO3 SPOCD1 SLC39A12 TCF21 KCNIP4 SPRR3 TMPRSS3 SPTA1 CD79A PADI4 CD163L1 FCGR3A CALCRL SPARCL1 ITLN1 CIITA KLHDC7B ASPA CTDP1 AIPL1 SLMAP ADORA3 ELAVL4 CD244 MRPL48 LGALS3BP IL20RA NDST4 SLC7A9 H1-1 ZNF556 C1orf35 MEST ANXA4 FPR2 BPIFB4 BLK LYVE1 WDR45B GNAS IFNG KRT5 CFAP107 MSR1 PON3 L3MBTL2 TFEC ADAM29 UBASH3A PRKAR2B C14orf93 GIMAP5 TRAF1 BNIPL ZNF577 GJA5 SCOC CNGB3 GPLD1 HDAC9 FEZ1 SLC6A15 CCRL2 BACE2 KRT19 TMEM171 OLAH APOE ADGRD1 ACRBP RETNLB PPP2R2B C1orf94 TEK KLK1 CDK5R1 SLC39A4 SACK1A EFEMP1 TCP10L AMBP MUC1 MACF1 GUCY2C BTNL2 H2AC14 MRPL28 NCALD DCLK1 TEX19 ASCL2 PEAK3 RPS6KA1 APOBEC1 ALOX15B PLAC8 HTRA4 KRTAP1-1 PGLYRP3 EXTL2 BPIFB3 FAIM2 C7 CLEC5A CYRIA TNFRSF25 MAP3K14 NPDC1 PARP15 AIF1 CLEC7A TSC2 G6PC1 OR2B6 AKR7A3 CDK14 TSPYL5 GDF3 DHX40 OR8B8 FAM107B DAPK3 GFPT1 ZNHIT6 AMPD1 CYP4B1 PCBP3 BBOX1 SERPING1 DEFA5 BEST3 SCGB3A2 FCGR2A OTX2 IVL LPXN ALDH5A1 ANGPT1 ZPBP2 PM20D1 SIRPD POU4F2 SPINK7 NFAM1 LCE2B COMP IL33R ZNF572 CD53 NUTM1 LGALS4 AMY2A ITK IL23A MYLK FBXO39 FAR2 PF4 KCNH5 FANCG GP2 RDH5 IFI16 LEFTY2 ZFAND2A TRIM58 ZNF560 UPK1A TM4SF19 CUEDC1 LILRB2 FCRL2 HSD3B1 DNAH5 KIAA1191 POU2F2 C6 TFAP2B PRKAR1B FSTL3 IL1A KRTAP15-1 NTF3 NUCLEOLIN SCN2B ZNF541 SCGB2A2 GMFG FAABTP CHRDL2 CHD2 HHEX MYO16 CSRNP1 PI15 ISG20 LCN6 RPAP3 DOK2 VPS37B LY6K APOA2 SLPI CRCT1 BCAS1 SLN NTM FIBCD1 LRRC3 CKM PRDM14 NCCRP1 SLC36A2 SPATA18 CCDC86 SMARCAL1 JAML KCNJ1 PCDHB7 GGT6 SLC2A2 HOXB3 IFNA8 PPARGC1B CCR7 PCDHB15 AMMECR1L HLA-DRA RNH1 ARL14 CSPG5 ZNF57 ELOVL3 GALR1 ZNF579 CAB39 GPR142 KRT23 SLC8A2 BPIFC CSGALNACT1 S100A8 FOXJ1 PRUNE2 ALDOB TFR2 PCDHB5 TAS2R38 TPM3 NPBWR2 CDK15 ZNF660 TMEM139 TSLP LAPTM5 DYM SLC34A1 CD1C SYNE1 RPS6KA2 CSRNP3 RGS1 CRH LVRN CTSE CUBN SNX20 RBP7 DYSF ZNF514 CD48 LDHC IDO2 BCAN SLC3A1 CNOT6 FOXP2 PROK1 MIA2 GCM2 STING1 PZP HOXB2 GFI1B TRIM36 PPP1R17 IGF2BP1 GRAP2 ZNF48 PRSS21 KRTAP19-3 PTHLH PLPP3 CD28 ANGPTL6 NOL10 PDE6C GNG4 GC CST11 IRAG2 DEFB118 FAM24B BTNL9 RRM2 ZNF232 LCP2 PFKM ZDHHC11 CPA6 MASP1 TRPM8 GRIP1 SORBS3 SLC15A2 GATA4 PKHD1 ACP5 LALBA CARD6 MGP ITIH4 C5AR1 SERPINA4 CSNK1A1L DSCAML1 ZSCAN21 BATF ZIC1 TTYH1 GCSAM CCL1 MKRN3 MARCO ACSBG2 COLEC10 PTP4A3 ACVR1 SCNN1A IL7R CYP2W1 ROS1 KSR1 CPT1A POU6F2 CXCL13 NLRP8 SLC51B GDF7 CYP4F2 KLHL6 OR12D2 SLCO1C1 VNN1 PRG3 HLX MOG PDZRN4 PON1 NCAM2 KLK2 HDC IL24 CCDC63 NRXN1 NR2E1 LRMDA CTLA4 DIO1 EFS IL22 PAPSS1 TAAR2 RTP3 B3GNT3 DDX43 CDH4 GNE SYNC KIRREL1 SNN MYT1 BANF2 C4orf17 SMTNL2 KRT17 TMEM52B FIP1L1 SEPTIN9 SLC17A1 TTLL2 FBLN7 DPYS TBR1 AKT3 IFITM1 MGMT PLG EOMES RD3 NPY WIPF1 MCHR1 GZMH HTR1D PTGDR KLRG1 LGTN SEMA3B ACMSD ARHGEF15 NEUROD6 MSX1 BPIFA3 TRIM2 MEOX1 VHL GCNT2 HAS1 IL5RA PDE4C HSPB9 MUC7 RGS11 KRT86 PAK6 BUB3 TNFSF8 DGKA WFDC9 OLFM2 IFI44 CD37 CPA3 ITGB2 RPP21 SLC14A1 IL12RB2 HLA-DQB1 SMPD3 SFN FRMD4A MAMSTR RHAG LIPH CHODL EML4 TNFSF4 RPH3AL LPAR5 SPRR2D SKAP1 DSG1 STMN2 KRTAP8-1 RFTN2 GSG1 BMP4 PRMT8 SYN2 CIMIP4 PLEKHS1 MBL2 IPCEF1 MAGEL2 PEX11G ELN PSMB2 KCNE3 PRND CCL8 KRTAP13-1 C1orf87 CDH12 EPPIN THPO TRIP10 BPIFB6 MYOZ2 ATP12A KCNJ15 ATP1A1 DEFB119 FAM50B DKK4 APCS CLDN5 TAMALIN CALCB CHI3L2 MC4R LEP FAM89A ITGB7 UNC93A KCNA2 SALL4 RIMBP2 CACNG2 MNDA LAMC2 CD1A SERPINB12 SLC5A2 ATP13A4 MAPK13 KCNAB3 TEKT1 HTATIP2 LONRF2 SPIB CCL28 COL3A1 KISS1 TRPV3 TEKT3 ZNF366 SYNE4 ITGB6 TNFSF18 ZNF436 TINAG LAT CIROZ CPA4 HAPLN1 FNDC11 SP3 OR2L13 KCNK10 C1QB KRT222 C8A NEU4 SULT2A1 DDAH2 CEBPG ALDH3A1 PDGFRA ODAPH TRAK1 ADTRP ADA DYRK3 RNF217 DUSP2 TSPAN8 FBN2 TBX4 CBY2 TTLL7 RNF126 KLB TGFB1I1 TECTA SLAMF1 CBLC GYPC TNS1 ADCY10 OPCML MT2A IQCF2 VNN2 CRMP1 SLC22A6 H4C13 CSTA UCN3 ATP2A1 SRBD1 GCC1 PHACTR2 MOB3A FAAH AGBL2 FCRL3 MLC1 CLIC6 OR1N1 RIN2 FCN2 MC2R LSAMP SREK1 PGLYRP1 CDCP1 STAB1 TARBP1 MTAP NEFH DRD4 SRD5A2 SLC41A2 APOC4 WT1 C3orf22 MEFV IYD CERS2 RNASE2 CYP2B6 GTF3C5 ARHGAP25 FGF19 LY96 PDILT PPP1R3A AMER3 RUNX1 LY9 MS4A2 NFAT5 RSPH9 TCP11 CLEC12B GSTM1 TBC1D9B DHRS12 SARM1 SLC6A4 HRG SMAD2 ZIM2 REG1B MAP2 GLIS1 SCEL LIMS1 MS4A15 PAQR5 BTNL8 MS4A8 ABCC4 DLK1 SIGLEC7 FBXL22 RUNX3 HOXD3 NPSR1 AGXT2 TGFB3 CDH6 HLA-DQA2 IGF1 FGG ZNF280A FCRL1 DCT NHERF4 RGR OR51E2 ZNF710 RGS10 NPFFR2 AHR MYH1 TGM5 CASP8 EFCAB13 POU4F1 TBC1D21 SFRP1 SNTB1 RTCB HOXA5 NAV1 PKDREJ SLITRK1 STRA6 TP63 BHMT GAS2 MRGPRX4 CHP2 ATAD3C LCP1 GNS IZUMO2 ZNF177 KMO IFFO1 FGFBP1 ADH6 HNF4G MEIOB SPMIP8 ABL2 CHRNA6 ASGR1 CD79B EYS CCR6 CD1B LCLAT1 BNC1 PSCA CLEC4E REG1A TRIM22 PCK1 HJV FGF6 TMEM61 TMPRSS9 C5AR2 CRB1 NR1H4 SEMA6B SLC16A5 ACOX2 TM4SF18 TAOK2 DAPP1 FIGNL1 CYP7B1 KCNJ9 UAP1L1 MOXD1 CLEC10A DYNLT5 CHRNA1 RNASE6 FCMR PRLR SLC23A2 IGDCC3 TRH CD2 TREM2 CSTPP1 ZNF662 SLC10A2 CDH9 ZNF800 ADRA1A CA3 RHOBTB1 ADAMTSL5 BNIP3 NIBAN3 F2RL3 BNIP2 CCDC27 ABCC9 SLC6A11 SNCAIP PNOC KLHL3 CTSG TSPOAP1 RPL36 FAP AGPAT2 CLEC3A TM4SF1 ABCC2 TDRD1 PLEKHA4 RCSD1 ADGRE3 CFLAR ZNF683 GPR35 GABRA1 ABI3 GLIPR1L2 HES6 TCIM OR1G1 GAST LCE3E RASSF1 MMP10 DEFB123 EPB41L3 LRIT1 TNFRSF1B LAT2 CD1E CLDN8 COL14A1 MYF5 NFKBIE MOV10L1 BST2 TNNI3 ENTPD3 PIK3CD CEACAM3 PGGT1B KCNMB2 SECTM1 PAX7 DCN HMGN1 BMP10 CACNG5 AHSG GLRX2 FCGR3B LAX1 FCN1 SORBS2 LRRFIP1 SELL GDF5 SOCS2 PYDC2 HTR2A CD200R1 WFDC6 TMED6 TIGD2 KCNAB2 AHSP GAPDHS NRIP2 APBA2 PDLIM4 CMTM3 AGO4 CES5A OR1A1 SERPINB7 CLEC1A H3C10 HOXA7 PRSS50 SPRR2A FNDC5 GPT KLHL41 C4BPB CRYGD FXYD3 MPO STON2 DNASE1L2 MYOM2 AVPR1A ADRB3 DPP6 SOSTDC1 CLC CRYGA SPATA3 DLX1 TUBA1A LY75 ATP8A2 RBMXL2 PCDHB4 MISP SERPINA3 CTSS ANPEP TEX15 SERPINA10 GCKR NCAPH CCDC185 PRSS55 CCN5 ARHGDIB C3orf62 UBE4A CNGA3 RDH12 CNTN2 DES GCNT3 AQP9 DEFB126 MMP11 POU2AF1 TCL1A OR7C1 GRB10 SERTM1 KANK4 REG3A EGF TBX5 COL6A3 OR10J1 ABCG1 APC2 TNFAIP8 VPREB1 SIRPB1 AGAP2 SPNS3 SLAMF7 CORO6 DMBT1 MAT1A ITIH2 PYCARD CNR1 ERG FFAR2 ODAD2 SNRPB2 CIART TECTB FILIP1 TGM6 BPIFA1 EDARADD LIME1 ZNF532 SPATS1 ESR1 ACTL6B RPL39L FOXE3 MMP9 BEGAIN MGST1 FCER1A ZNF154 LCE2D GRIK2 CD69 TEX44 AKAP12 SEMA4A BEST4 HNF4A NOX3 FCAR SSH1 GBP6 KCNA3 G6PC2 DEFB125 IL1R2 ELOVL1 ZBTB18 PLEK2 BLOC1S3 CAMK2A PIK3CG SEPTIN14 DAPK1 SLC2A9 OR6A2 HAVCR2 CCN6 GALNT8 LPL PRR30 C4BPA CPEB4 ESRRB ALX4 HOXD10 NMNAT3 CD9 LACRT CDCP2 ACP1 ASB4 CASP14 RORC SLC30A8 CREB5 LCE1F APLNR ZAR1 TRDN GJD4 ZNF536 MR1 ASB2 CCDC89 TPSD1 SPDYA CCL2 CLMP CDKN1C C2CD2 SP6 LRP8 GCSAML SPATA16 OPRD1 LIPC TMEM130 TRIM40 CPT1C EPAS1 TAB1 PTPN22 GABRR1 NEUROG1 KCNAB1 MX2 MTURN MSH4 SLCO1B1 LCE4A TAL1 SLA2 ENTPD1 MPZ ITGBL1 SCGB1D1 POMC NR1I3 SYNE2 HNRNPF CD5L WNK2 SNTG1 NEFM PLA2G12B RBP1 PREPL COX4I2 RPE65 FOXS1 HECW1 GNB4 CEMIP SMAP1 AOC2 RIPOR2 GABRA6 TMEM158 CD40 RXRG TNF MGAM CCR1 GYS2 SGCG PIWIL2 SCRG1 HOXA2 MYL2 OTOP1 ANKRD33 B3GNT8 CIB3 OLFM4 RASL10A COL8A2 DIO2 FABP1 LAMA4 EGLN1 OR3A3 FCRL4 TFPI2 PRR18 PCDHB3 CCR3 ODAM NOP16 DENND2D TMPRSS11F PRSS58 NUP58 CACNG1 FAM107A NUP210 HCAR1 SLC5A4 OPRK1 LIG4 SRGN AMBN CXCL6 AIP ATP6V1G3 GFRA4 OTOF SERPINB10 IL11 PMP22 CBX2 HCRTR1 CTNNBL1 DSG3 CDH10 PLCL1 LDB2 LYSMD4 CCK VWA1 ONECUT2 OR10H2 TRIM63 GIPR PCDHB6 CNTN6 TOB1 CTNNA3 SEMG2 CLRN3 PPP2R2C WNT10B SFRP2 TNFAIP2 SLC13A1 RYR2 HBB TDRD5 FAM216B RNF220 KCNQ1 HOXA9 TRHR NDUFAF1 GLYAT A2M NCAPD2 SLC38A11 MS4A7 SEC14L4 SYCP1 LILRA2 PIEZO2 GUCY2D XPNPEP1 MACROH2A1 CYTIP ACTA1 EDN3 NOS1 OR12D3 TOR4A CACNA1S NINJ2 CDK18 ATP10A APOD FOXI1 FABP2 SCN7A SLC22A9 CMTM2 LYZL2 SLC26A3 MTMR9 SLC17A8 CD96 REN TAGAP CD300C CD84 STAP1 FFAR3 HLA-DMA MMP26 ASAP1 KLK9 MEP1A IL2RA NOS2 OR10A4 CHRNB3 TAAR5 TTN CDO1 HBE1 H4C6 IL36R CCDC80 MFAP4 NDC1 PGAM2 NMUR2 CST7 CILP2 TNFRSF10C VCAM1 CCL7 GPR150 HENMT1 CLDN16 KCNK18 FAM135B FGF4 B3GLCT ATP4A KRT6A SLC2A5 OR7C2 SPACA3 ATP8B1 IPO5 NRXN3 C1S OR10H3 XBP1 CCND1 C3AR1 DCANP1 LRRC15 HLA-DPB1 ALOX12 TCN1 ALDH1A3 EREG

Column: 41467_2017_289_MOESM6_ESM.xlsx-top_anti-correlates_p01-associated_gene
Caption: platforms identified nine major groups of urologic cancers being represented in TCGA (n = 195**4**)  Supplementary Data 4
Genes (115): DLEC1 IGF2BP1 RASSF1 SUMO3 TAMALIN CMTM3 SLC16A5 CLIC6 HTRA4 TRIM58 FOXJ1 ACTL6B UAP1L1 HENMT1 POU4F1 ERG HSPB9 PF4 HOXA9 BNIP3 EPB41L3 ONECUT2 CELSR1 PTGDR TOR4A SNN NCAM2 TMEM171 PIWIL2 CGAS WBP2NL GNG4 RPL39L EPO POU2F2 POU4F2 TNFRSF10C H3C10 ACRBP CCK HOXA5 FAM50B CRMP1 FBN2 IRAK3 TLX3 POMC PKP1 KCNAB2 TCP11 WNK2 ASCL2 NPY ZFP42 LY6K TAOK2 PDLIM4 NPDC1 PRSS41 TDRD5 NEFM ZNF57 HHEX LY75 ZIC1 DDX43 ZNF132 HBQ1 ZNF660 CPT1C GALR1 PRSS21 HSPA2 PM20D1 SLC39A4 TCL1A TRH PLEK2 TNFRSF25 ATP8A2 TNFRSF1B CRACR2A TDRD1 FOXI1 TSPYL5 CCDC185 ZNF577 RUNX3 GSTM1 SLC16A3 OR2L13 FLT4 LEP SMPD3 ALDH1A3 DUSP2 CCDC60 SECTM1 BNC1 KLHDC7B TP73 FAIM2 AKAP12 NCCRP1 FAAH ADRA1A SYCP1 ZNF154 H4C6 RGS10 MEST KRT7 DDAH2 MYOD1 NEFH
